Source: Rummagene, which extracts columns of genes from supplementary tables. Genes are given as human symbols even where the study used another organism, and not in the table's order.

Genes (24): IGF2BP2, YTHDF2, ID1, YTHDC1, VIRMA, HNRNPC, METTL3, ALKBH5, ELAVL1, METTL14, FTO, YTHDF3, CBLL1, RBM15B, YTHDC2, IGF2BP3, FMR1, WTAP, HNRNPA2B1, IGF2BP1, YTHDF1, ZC3H13, LRPPRC, RBM15
Column: JCMM-25-3634-s002.xlsx-table_s1-Table_S1_Expression_diversity_of_m6A_regulators
Caption: largest fold change and CBLL1 had the most statistically significant change (Figure 1D, Table **S1**)  Table S1‐S12  Click here for additional data file

Genes (23): RBM15B, YTHDC1, VIRMA, RBM15, IGF2BP1, ZC3H13, FTO, METTL3, HNRNPC, CBLL1, METTL14, YTHDF2, WTAP, YTHDF3, HNRNPA2B1, IGF2BP2, IGF2BP3, ELAVL1, ALKBH5, YTHDF1, LRPPRC, YTHDC2, FMR1
Column: JCMM-25-3634-s002.xlsx-table_s2-Table_S2_Univariate_logistic_regression_resutls; JCMM-25-3634-s002.xlsx-table_s4-Table_S4_Correlations_between_m6A_regulators_and_immunocytes; JCMM-25-3634-s002.xlsx-table_s7-Table_S7_Correlations_between_m6A_regulators_and_immune_reaction_gene-sets; JCMM-25-3634-s002.xlsx-table_s9-Table_S9_Correlations_between_m6A_regulators_and_HLA_gene
Caption: largest fold change and CBLL1 had the most statistically significant change (Figure 1D, Table **S1**)  Table S1‐S12  Click here for additional data file

Genes (16): YTHDF2, YTHDC1, CBLL1, FMR1, ZC3H13, ELAVL1, RBM15B, LRPPRC, WTAP, ID1, ALKBH5, YTHDC2, METTL14, IGF2BP3, RBM15, VIRMA
Column: JCMM-25-3634-s002.xlsx-table_s3-Table_S3_Multivariate_logistic_regression_results
Caption: largest fold change and CBLL1 had the most statistically significant change (Figure 1D, Table **S1**)  Table S1‐S12  Click here for additional data file

Genes (16): HLA-DPA1, HLA-DQB2, HLA-DPB1, HLA-DMB, HLA-G, HLA-B, HLA-DOA, HLA-DRB1, HLA-DOB, ID1, HLA-A, HLA-F, HLA-DMA, HLA-DRA, HLA-E, HLA-C
Column: JCMM-25-3634-s002.xlsx-table_s8-Table_S8_Diversity_of_HLA_gene_expression_between_healthy_and_periodontitis_samples
Caption: largest fold change and CBLL1 had the most statistically significant change (Figure 1D, Table **S1**)  Table S1‐S12  Click here for additional data file

Genes (17): HLA-E, HLA-DPA1, HLA-DPB1, HLA-DOB, HLA-DQA1, HLA-DRB1, HLA-DOA, HLA-DRA, HLA-F, HLA-DQB2, HLA-DMB, HLA-DMA, HLA-DQB1, HLA-G, HLA-B, HLA-C, HLA-A
Column: JCMM-25-3634-s002.xlsx-table_s9-Unnamed_1
Caption: largest fold change and CBLL1 had the most statistically significant change (Figure 1D, Table **S1**)  Table S1‐S12  Click here for additional data file

Genes (1605): THAP10, CCAR1, ATP2C1, RHOT1, MRPL12, ORC2, ANAPC7, PCYT2, GALNT3, NIPSNAP3A, KLHL8, AGPAT5, CDC34, ZNF738, TARBP1, MACROH2A2, PPM1A, TMEM128, NCKAP5, ZC3HAV1, RTL8C, RBM12B, VPS51, ARMCX5, SBF2, RAD51AP1, RASA1, TNS2, FURIN, COPS5, SMAD2, COIL, ZNF12, CRBN, ORC4, HSPBP1, ZNF253, C5orf34, MIGA1, RBBP7, TXNDC9, NCOR1, ASAP2, LPAR6, SMAP1, NUP35, ANO9, ABCA5, UFM1, ANKRD50, MOB2, TEX261, WRN, CAPRIN1, HSDL2, LTBR, RANBP6, RPE, PDHB, RHBDF1, TMEM161B, CEP135, ZNF141, PBK, NPTN, YWHAQ, ENG, PCDH1, ZFPM1, NAXE, UBL3, PRKD2, MIB1, GALK1, H2AX, CNIH1, VPS36, L3MBTL3, CXADR, APOOL, MBLAC2, HYI, SOCS4, RIC1, FBXO21, INTS2, GTF2F1, CCDC121, IRF3, ABCD1, SLF1, GGT5, PRKACA, USF2, KLHL15, APRT, COL6A2, SNX16, CERS6, GGTLC1, ZFP62, CD70, MTM1, VPS54, ZNF658, RNPEPL1, EFHD2, COMTD1, NUP155, SPNS1, PSKH1, KLHDC1, NSD3, SAMD4B, TRIM59, PLSCR4, GDAP1, NFKBIL1, MGAT1, MFAP1, USP1, RNF26, NIPSNAP2, PRMT2IP, BUB1B, PACRGL, GPAA1, RFC5, SMC2, LBR, SEMA4A, CACYBP, SERAC1, RPS6KA5, DIAPH2, KIF15, CRYBG3, STARD3, SPDL1, AGFG1, UPF3B, CCNH, CHCHD10, INO80B, TNNI3K, CSRP1, VPS37A, C11orf58, CSF1R, TMEM214, CLPTM1, CTPS2, CERCAM, RAD23A, GPATCH2L, LMAN2, GANAB, ARTN, ZBTB33, CNEP1R1, GNA11, SELPLG, PRMT3, PABIR2, STAM, RWDD4, GAREM2, VEZF1, DTWD1, ILK, FAM8A1, CLHC1, SLC35A1, B4GALT6, PPP4R2, TRMT13, PAXX, ARL2, TBC1D17, GFUS, MAPK8, SLC71A1, TRIR, NAP1L5, GPAM, CORO1B, PRELID3B, FBXO28, TATDN1, TASOR, CCDC28A, FBXW5, BLZF1, PSMB10, SNX7, KHSRP, KRABD5, SGMS1, DGAT1, KDSR, RPS6KA4, ANGPT1, G6PC3, STAB1, KDM3A, CCDC66, PNPLA6, MRPL55, ZNF23, ZNF428, BAZ2B, SS18L1, THNSL1, ETF1, TUBE1, LINS1, VGLL3, NUP37, NANP, DCAF10, SLC4A2, ZCCHC10, ZWILCH, FAM204A, CDC40, METTL25, SASS6, MTF2, R3HDM4, MIIP, HIGD1A, UBR3, TDG, E2F1, MAP3K11, CHPF, OMA1, ZNF121, ESRRA, U2SURP, ATP13A1, TOPBP1, STK3, ZNF260, NDUFS7, PRKRA, CDK2AP2, UBALD2, ISOC2, SCAND1, NDC1, MRPS34, ALKBH7, TBC1D4, RBM12, TMEM120A, SRR, LNX1, AIF1, GNAI2, SSBP2, RSRC2, SDCBP, MTMR6, GYPC, PRRC2A, NUDT9, RAB21, DPH6, SLC30A9, TOP2B, NES, MED7, ZYX, ZFAND2B, LRIG3, GPHN, DYNC1LI1, ZNF780A, BORCS7, MOSMO, CDC7, FOXP2, POLD4, WDR35, TMEM256, GJA1, VAT1, FES, SCAF8, SLC35A5, GNPDA2, CEP192, ZNF25, CIC, ARL15, ATOSB, ARL14EP, GRK2, ALKBH8, CMTR2, ARMC7, IL15, TTC39B, PLRG1, RRAS, STXBP2, RBM7, MYG1, PRKAA1, THUMPD2, ZNF430, LCLAT1, RNF20, STUB1, SLC22A31, AGRN, TIGD2, SFXN1, PAN3, PROS1, TAF5, FAM221A, STIL, GIN1, HNRNPA2B1, TOGARAM1, EPS15, TBCK, PHKB, ANKRD29, TRIP4, CYGB, SMAD9, TIAL1, ALG6, PRAF2, UBE2O, MCTP1, TBC1D32, TMEM41B, CUL3, CEBPZ, TMEM126A, PTS, CYB5R3, NAGLU, SLC25A40, ACTN1, GBA2, RAMP2, FBXO30, LGI4, SEZ6L2, ETAA1, SMARCD1, HDHD2, BAK1, ULK2, PRKAR2B, BMP2K, FKTN, WDR20, GCC2, WBP4, AGL, NKIRAS1, COMMD2, ACBD5, MED22, STK38L, TIPARP, DNAJA1, PLOD1, ELOF1, REV1, ZNHIT6, RBBP8, PLXNA1, RHBDD3, PYROXD1, SRSF8, DRG2, ODR4, ADAT2, CLK3, PLPP6, CENPL, BTBD1, BCLAF3, HPRT1, HMMR, ZNF75A, MKLN1, ALMS1, IDH3G, HMGXB3, CLIP3, SERINC5, ZBTB26, LMBRD1, RCN3, TMEM234, MORC3, CEP44, SLC35C1, PRKAR1B, ZNF268, ZNF605, ZMYM5, NDUFB5, RNF167, BRI3BP, PRPS2, DZIP1, FAM199X, GAK, FASTKD1, VKORC1, SAMD10, RFNG, ZNF148, MFSD1, TMEM132A, IFT80, SLC35G2, PARP10, SNX4, TXNDC16, DCAF13, LYRM7, CBLB, VRK2, CYB5R4, ARFIP2, KMT5B, PNMA8B, ATG4C, GTF3C1, ZNF296, C11orf68, EPN1, TMEM63B, FRK, ZNF682, SUV39H2, PLPPR2, SRSF7, TTC33, PDLIM7, KPNA5, GRAMD2B, UTP25, SAXO6, SHPRH, PDIK1L, RBBP6, TOM1, PEX12, TMPRSS11B, PFKL, BBLN, SPRYD3, CENPU, MED4, MCOLN1, POLR2B, RCBTB2, PDCD10, RPS6KB2, ISOC1, SLC52A3, C2orf69, HID1, MFSD12, EOGT, UTP3, ZBTB11, CHMP2B, RMP64, DPY19L4, ACP3, COL21A1, GPSM3, TNFRSF1A, CLN3, SEPSECS, RINT1, TPSD1, GPX1, PPIL2, CD320, ARL5B, NOL11, ETFDH, TCF12, TMEM267, HNRNPUL1, TMEM160, ME1, GEMIN2, COG6, ATAD3A, PDHX, WRAP53, CTTNBP2, WDR75, NDC80, PARG, SCAP, FAM89B, MAST2, CSNK1E, KIF2A, DCPH1, NTN4, HSPE1, GPS2, CUL7, USP5, TRIM37, DHDDS, FASTKD3, SRFBP1, PAXIP1, TSPYL1, MYL9, CTDSPL2, DCLRE1C, MTR, HACE1, ZXDB, TTK, ABHD17A, RALY, TRMT61B, ZFC3H1, PGAP6, SPIN4, IFT81, ALG3, RASD2, DNAJC9, MAP1S, GPBP1, ZNF84, LZTR1, PAFAH1B3, SKIC3, KIF11, LCOR, NIPSNAP1, AGPAT2, POLR2L, CCNG1, MZT1, ZNF581, YIPF6, PPM1D, PLS3, EPC1, DEK, ZNF624, MICU2, TMEM68, PPP1R8, KIF16B, FBXL6, TMEM167A, SLC35A4, GRIP1, CENPK, TMEM237, LCORL, METAP2, RHOT2, PLA2G12A, CCT6A, KANSL1L, RPS6KA2, POLI, GCH1, RLF, RPS6KA3, RPS27A, SSU72, YAE1, NAE1, KCTD9, TUBGCP5, TPD52L2, CAV2, EPS8, ARHGEF17, E2F8, PRR5, SRM, OBI1, USP9X, TM2D3, MRPL38, SH3BP1, PPP1CC, EHD2, MNAT1, ADNP, LNX2, LILRB3, ADAP1, SOCS5, EXOC1, SLC12A2, SGTA, SLC25A12, LIMS2, NEMF, SPTSSA, VPS26A, AFTPH, SMARCAD1, DPY19L3, TMUB1, RNF138, ICOSLG, HHIPL1, SLC9A6, ORAI1, CWC22, EML1, NR2C2, GRSF1, MAML2, ERF, EFCAB7, KATNAL1, NEK4, GMCL1, PNPLA2, BRMS1, ASCC3, MAGOHB, FLNA, UGP2, SLITRK6, AAAS, MYO1C, PPP2CA, AKAP7, LARP7, RPUSD1, VWA8, SREK1IP1, DYNLT3, HEATR5B, CHMP6, IBTK, ADAD2, ZMYM1, MCRIP2, RMI1, SLC25A1, PTPRCAP, CLPX, ETV4, NT5DC1, MARK1, SHISA7, TASP1, MELK, SPRED1, OPA1, SIGIRR, GXYLT1, LPAR2, SLU7, MASTL, CDC23, ARID4A, WWP1, RAP2C, KBTBD7, TCF3, CDK16, SMURF2, SKIC2, SSNA1, WDR3, ABCF3, BBIP1, ZNF684, MAPK3, SESTD1, ZC3H14, ZNF14, C1orf159, CTNNAL1, FBXO38, SEMA6B, ANAPC10, TADA1, LRRK2, LEPROT, JMJD4, GSKIP, CENPC, ATP11C, NEDD1, KIF14, PBX2, RNF220, TMEM33, CNOT6, TMOD2, METTL4, ATAD3B, SUPT7L, KLHL2, GOSR1, MINDY3, ATP6V0C, ESRP1, YJU2, ZDHHC8, ARHGAP42, ZNF639, FAM234A, TMA16, TRPT1, RHOD, AHCTF1, TNPO1, MAP9, ARSA, THAP1, FADS3, AP1M1, SLC39A10, MOB4, NINJ1, SH3GL1, COLGALT1, BNC1, HSD11B1L, EXTL3, DEPDC7, THY1, EFR3A, KLF16, ABCB10, GSTK1, AK1, ZNF140, COQ10B, ARHGAP12, FDX2, PRKCSH, SEC13, TNFRSF18, TMX3, LMF2, GGPS1, SMG5, ZC3H8, ST13, COG5, CBX1, CSNK1G3, CCT6B, EZH2, BTBD3, ZSWIM6, ATP8B4, ACADM, ZNF277, KIFBP, BRIP1, PIGB, SLC3A2, TBC1D10B, GCFC2, ACVR1, AGTPBP1, NACC1, PPM1B, PEX1, TRAPPC9, ADCK5, BRMS1L, TOMM70, BARD1, ANOS1, TRMT2A, FARSA, RIPOR1, CEP78, RNMT, PLEKHO2, IMP4, WDSUB1, RNF170, ARL6IP4, F8, PRPF38A, FRMD6, ING3, INTU, GET1, FBXO8, C19orf25, INPP5K, TM2D1, LRRC49, JPH1, PRELID1, EEFSEC, LRRC58, FAM167B, PLK4, FIP1L1, PLCB2, RHOG, ABCB1, DMTF1, LRRC57, ALG12, HCFC2, BRIX1, SHTN1, CD82, STXBP3, GPALPP1, ARHGEF3, KLHL28, FXR2, DERA, CRTC1, ZNF26, JAG1, SAMD12, RTEL1, COPE, HLTF, DEPDC1, EIF4E, VRK1, ATG3, DNAJC24, LACTB2, TMEM117, BBS12, GIPC1, ICE1, NCKAP1, ACVR2A, HMGN5, RO60, NAPEPLD, GOLGA4, PNKP, PTEN, THTPA, VCPKMT, KIAA0232, SNX30, ZNF700, KIAA1586, SDHAF3, POGLUT1, PSMA1, CASP8AP2, ZC3H13, CLPP, RARRES2, GLYCTK, HMGB1, SLC38A2, NECAB3, TRIM13, ZNF571, DUS4L, C21orf91, VPS4B, TRMT5, ZNF823, PCNA, BCL7C, GPN3, LRPPRC, GIPC3, KIDINS220, COL4A5, VPS13A, ACTR1A, DDX46, PHAX, PCBP4, GAMT, ANXA4, TLR3, EMILIN1, TIMM50, ZNF112, LST1, VAMP4, KICS2, PRRG1, CD151, ZNF184, PLVAP, ANKRD46, SYMPK, CLSTN3, ACADSB, IL7, ABHD12, MEPCE, ENPP5, UBLCP1, NFYB, TC2N, ANXA6, POLA1, APIP, HDGF, OIP5, HPCAL1, MRPL28, RIOK2, UBE2K, RNF139, PKIA, FLYWCH2, C1QB, RNFT1, PGAP1, FAM110C, MAP4K3, CRYZ, EXOC8, GSTCD, SLC25A11, TTF2, FASTK, RWDD3, MSMO1, ARFRP1, ARFGAP1, GMIP, ZUP1, ZNF711, HNRNPLL, ZNF680, MMUT, DDIAS, TOM1L1, AP2S1, TRIQK, GNRH1, FBXO5, PRKAB2, DBF4, TRPV2, PRMT9, RBP5, FBXW2, IRAK1, OAT, ZC3HAV1L, CYP7B1, SNX14, TMEM135, PIGQ, PUS7, SMYD5, SMARCD3, USP53, UBA3, POLL, PCMTD2, CD2BP2, FAR1, CCDC91, SLK, PPP1R10, AP1B1, PM20D2, MVB12A, SLC27A4, FBXL4, ASNSD1, SMNDC1, SIRT1, DYNC1I2, PTGES2, ZNF280C, NUDT12, CEP76, CLDN12, LSM8, SEC24B, RNF13, ADD3, PPM1G, SLTM, SGSM3, PGRMC2, MAD1L1, LAMTOR3, MTERF3, ZFP37, ETFRF1, INAFM1, NKAPD1, PTPN4, BOK, SLC33A2, RAD54B, SEC22A, GSK3B, GRN, TAF1D, STRN, ARPP19, RPP30, RPS6KC1, RHBDD2, C1D, TRIP12, RLIM, ITGAV, PLAA, USP8, PTGR2, TMEM115, THUMPD3, ELP1, SLC4A1AP, CRIP2, CRISPLD1, DUSP11, FANCM, DPH3, CSTF3, OXCT1, CTDNEP1, THAP5, PLCB4, MINPP1, PTPN13, GPX4, EHMT1, GALNT5, CHUK, NFXL1, ZYG11B, HAUS3, ATAD1, IDUA, FLVCR1, AEBP2, DDX59, SRP9, FXYD5, VARS1, COX7B, RP2, PHC3, CDC73, TCIRG1, CSPP1, SELENOM, ARL6, NUP107, ZNF322, SGCA, MFAP2, TBC1D10A, CWF19L2, ZNF367, NARS1, UBE2W, VEZT, TRAPPC8, SLC35F5, KIF3A, KBTBD6, TYW3, NEK7, SLC38A6, PIK3CB, SACS, USPL1, SCYL3, PHF14, ATAD2, RHOF, FSAF1, GLCE, COX11, MED30, INTS6, AP5M1, GNAI1, NOTCH4, RASSF9, LAMTOR4, ZNF548, FAM13C, RB1CC1, DLGAP5, STAG1, FBXO3, AIMP1, GTF3C3, HMGA1, POC1B, ZSCAN26, CORO1A, TBC1D15, ZCCHC7, TSPAN4, PHF20L1, FBXL3, LUC7L2, HMGN3, VPS18, ZNF300, LRRC1, TMEM69, C6orf120, AP1G1, ZNF569, SCML1, BRCC3, TSR3, WASF1, LEMD3, RUFY2, CLCN7, BNIP2, PSMC6, OGFR, SLC22A15, PIBF1, TBC1D23, AP3M1, APPBP2, MRPS18A, DDX52, NUFIP2, YES1, EIF3J, RNF111, BMP1, SUPT5H, CDCA7, NUDT15, UACA, CLTA, LIG4, FUNDC1, ALDH16A1, SMIM15, PALM, ARRDC1, BIRC6, GHITM, XK, WDHD1, MTIF2, LMBR1L, FLOT2, ETNK1, SAMTOR, RSF1, NDUFA5, VTA1, SUCO, CCDC88B, GHDC, GNAQ, AUP1, VAMP7, MRPL23, NOC3L, RPL7L1, ACSL3, TAOK2, MPV17L2, PRMT1, TM9SF3, SUGT1, SHLD2, ZGPAT, PPWD1, PSME4, CYBA, INTS8, ATP5F1D, IFT74, MLF2, POLDIP2, CILK1, GMPS, PSMA2, TXN2, TTC8, SLC39A13, SLC52A2, SLC1A5, SLC38A5, SH2B1, RAB11FIP2, CASKIN2, BCL11B, DEPDC1B, SLC16A14, CENPQ, WDR36, SHKBP1, HAGHL, NAT1, MCRS1, DDX60, CRNKL1, PIK3C3, ZZZ3, RCHY1, CAMSAP2, CFAP418, CAPN1, ZBED8, COMMD8, C1orf52, ATP5PB, PAK4, IPO7, CRYZL1, DLD, TAX1BP1, SLC35B3, PSMD3, LXN, TMEM200A, JMJD8, PIGX, ENOPH1, PPIP5K2, RNF25, COPS2, PPP4R3B, CHD1, SMARCE1, RAB1B, SLC18B1, MVD, COPB1, RAD23B, DDX1, DCLRE1A, LZTFL1, MIOS, ZNF10, C10orf88, ATXN7L3, CLK4, CDK12, NCOA4, CHMP5, TMEM141, ITGB3BP, COA5, SLC25A43, MPG, MAN2C1, TRMT61A, SPICE1, ANGEL2, EML3, MDH1, MNS1, FRA10AC1, RIMKLB, ZNF267, FANCL, PPIL4, LYSMD2, MTERF1, ANKMY2, ZCCHC8, NUDT5, PARPBP, DDX20, ZDHHC12, FAM241A, SNF8, LYPLAL1, PRADC1, MCMBP, CAAP1, PPP1R21, METTL26, MPDZ, CYB561D2, NDUFV1, DBT, LANCL3, USP16, MATCAP2, PIGF, GSAP, ANK3, UHRF2, MBD3, POLE2, LYSMD3, STXBP5, GPS1, JAK2, UBXN2B, ZNF302, ROBO1, ZNF45, ZNF468, ZDHHC24, PSMC2, VBP1, CBLL1, C2CD5, SENP6, PPP5C, TMEM109, CSTF2, RAVER1, APC, OAF, LIPT1, DPP8, MPND, JKAMP, ENAH, KLF13, BIRC2, SLC25A22, GMFB, DBN1, SFR1, TGFB1, MLST8, ARHGEF2, SKA2, ZNF292, GOLGA8N, EMC2, DYNC2LI1, ODF2L, OSGEPL1, SYNGR2, AZI2, RRN3, TSNAX, CCDC43, TMEM65, ANKRD6, TRIM33, OSBPL7, SPTLC3, LNPK, CIBAR1, ZNF85, ZBTB41, TDRD3, GRK6, DCTN6, TYK2, AGO3, ZNF558, MON1A, ABRAXAS1, CHPF2, IKBKG, FPGT, CLOCK, PTOV1, MRPL1, PSMD14, PLD3, DHX29, RLIG1, MIER2, DENND4A, ZBED11, EMP3, USP25, CD37, LRFN4, MAF1, ADRM1, CENPE, SPAST, IGIP, SMC6, NCK1, PYGO2, ASF1A, UBE3A, MTREX, SCP2, MVP, MMAA, IL33, IKZF5, MOSPD3, GRAMD1C, ANKRA2, AGK, ZNF197, RRP15, UBR5, ANAPC4, DCK, AK6, TMF1, ARMCX1, LIME1, CHMP1A, XPOT, PARP8, MRPS35, ZC2HC1A, STX5, UCP2, ORC3, CGRRF1, SLC35A3, PTPA, HCFC1R1, UBR1, EHHADH, ZNF879, ZNF506, TMEM222, NIFK, PLPPR4, BRWD1, TRMT10C, URM1, HIVEP1, ST3GAL6, PAQR3, TEPSIN, MRPL54, EPB41L5, DHX40, ZNF354A, FBXO11, CHL1, C1QTNF6, HIGD2A, TIMM21, PANK3, CD7, ZNF593, NOL8, MLEC, ICE2, ATP10D, SGIP1, CTCF, EED, MPDU1, EIF3F, LAMTOR1, WASHC5, B3GAT3, SPART, C3orf38, ZNF559, ZNF431, NUF2, RPP25, VPS41, B3GLCT, TIAM2, MICU3, ADH5, WDR45, EIF4EBP1, PKM, HS2ST1, GBGT1, CPPED1, ALG13, CRTC2, CUTC, FBXW9, PPM1L, DDHD2, INTS6L, CETN3, THAP12, NPRL3, ZNF600, UBXN8, PIDD1, SRSF1, R3HCC1, EEF1E1, MAN1B1, FSTL3, DMXL1, RHOC, ITGA5, NUDCD1, DTL, THUMPD1, THAP7, MYO5C, TTC38, ACTR6, DOCK7, TRMT11, DOP1A, NR3C1, CCDC25, TMTC3, ZNF180, SOCS6, SPATA7, POT1, FAM13B, PHF6, NTMT1, WDR83, TDP2, IMPA1, RPS6KB1, PMPCA, GLMN, FNBP1L, TBPL1, GORAB, ATG9A, ABHD13, SSX2IP, TMEM260, MCM6, MOB3A, NME4, ARL13B, VASP, TBC1D19, AASDH, DBR1, RABL6, SACM1L, SUCLA2, CSE1L, FCGRT, PLXNB2, EXOSC4, ELOVL7, CEP57, ASAH2B, SPOPL, EHMT2, SAMD1, EPC2, ANKRD49, TRPC1, BBS7, ZNF615, DPM2, GMNN, VCPIP1, SLC15A3, HS6ST2, PNPLA8, NUDT14, SLFN12, CCDC126, PEX3, KIAA1143, RWDD2B, FAM220A, LRBA, BBS10, RAPGEF4, CXXC1, RABL3, PABPC4L, PLCG1, PUF60, ECE1, PRIMPOL, CAP2, HPF1, ARID2, REV3L, MXRA8, EGFL7, LGALS8, FMR1, BMPR1A, ZC3H12C
Column: JCMM-25-3634-s002.xlsx-table_s11-Table_S11_m6A_related_genes
Caption: largest fold change and CBLL1 had the most statistically significant change (Figure 1D, Table **S1**)  Table S1‐S12  Click here for additional data file

Genes (70): ITGAV, SKIC2, ANGPT1, IL15, GSK3B, PLCG1, MAPK3, IL7, LMBR1L, GRN, ILK, TLR3, IRF3, FURIN, ENG, ACVR2A, GMFB, ZC3HAV1L, NCK1, ROBO1, TYK2, MAPK8, FCGRT, UBR1, PSMD3, OGFR, ESRRA, IKBKG, LTBR, NR3C1, ANXA6, ARTN, JAK2, ADRM1, HMGB1, PSMD14, GNAI1, DCK, SEMA4A, SEMA6B, EED, IL33, TGFB1, TNFRSF18, CSRP1, CACYBP, PSMC2, HDGF, NR2C2, PSMC6, NFYB, CSF1R, LILRB3, CD320, PGRMC2, CD70, RBP5, PIK3CB, BMP1, CBLB, PLXNB2, TNFRSF1A, ZYX, CHUK, PAK4, GNRH1, ZC3HAV1, BMPR1A, JAG1, PLXNA1
Column: JCMM-25-3634-s002.xlsx-table_s11-Unnamed_1
Caption: largest fold change and CBLL1 had the most statistically significant change (Figure 1D, Table **S1**)  Table S1‐S12  Click here for additional data file

Paper: PMC8034465
